Paper: PMC8584141
Source: Rummagene, which extracts columns of genes from supplementary tables. Genes are given as human symbols even where the study used another organism, and not in the table's order.

Column: ijms-22-11379.nxml--Symbol
Caption: and similarities across different TMEV response profiles, and to identify unique biomarkers for each (**Table 3**)  Unique biomarkers representing 3 distinct TMEV response profiles were identified from expression data of strains in each categoryOverallSTAU1ResistantHLA-AResilientCDPF1FGF4SusceptibleEIF3JGDF9Gm5148/Rps23rg1MID1PRL
Genes (8): CDPF1, EIF3J, FGF4, GDF9, HLA-A, MID1, PRL, STAU1
